Paper: PMC7871579
Gene lists read by software from the paper's tables and supplementary files (Rummagene). Names were converted to human gene symbols, whatever the organism studied; row order is not kept.

Column: 12885_2021_7852_MOESM1_ESM.xlsx-uniCoxResult_Sig-id
Caption: Additional file 1
Genes (101): RELB APOBEC3G CYSLTR2 ADA2 CRLF3 BMP10 TRHR GDF7 NENF CCN2 SEMA3F PLCG1 TMSB15B APOM TAPBPL NRAS NR1H4 PIK3CA NDRG1 FYN ACTG1 ERAP2 SEMA7A PLAAT4 CNTFR NPPC IL22RA1 SBDS DEFB118 CMTM1 TNFSF4 NPR3 PPARD ABCC4 NR2F2 CDC42 KLRC3 MC4R BMP5 NFYA PPY KLRC4 FGF5 PSMD10 NFKBIB GREM2 BCL10 KLRC2 NR3C2 NRP1 DEFB127 HNF4G MR1 GNRHR FGF11 PPP3CA GDF5 NFKB1 TUBB3 CTLA4 JAK1 ESRRG DHX58 RHOA TNFAIP3 VEGFA VCAM1 IFNA1 IL26 ZYX FLT3LG ORM1 PLXNA1 CD81 MPL LIMS1 IFNE TRPC4AP GDF15 KLRK1 PMCH CCN1 APOBEC3C CTSG RARG SLC29A3 FGF22 DES MCHR2 PYY UNC93B1 IL12A AGRP FIGNL2 PIK3CG IL33R ARRB1 IFNA8 NLRX1 CCL27 MMP12

Column: 12885_2021_7852_MOESM3_ESM.xlsx-corResult-TF
Caption: Additional file 3
Genes (14): CBX7 KDM1A NFYA LYL1 HDAC2 JARID2 CBFB DNMT3A MBD3 ETS1 TBL1XR1 STAT5A HEY1 NR2F2

Column: 12885_2021_7852_MOESM3_ESM.xlsx-corResult-immuneGene
Caption: Additional file 3
Genes (27): FYN PLCG1 NRAS PPY HNF4G ADA2 CDC42 SBDS DES SLC29A3 CTLA4 TMSB15B PIK3CA CNTFR DEFB127 FGF11 ARRB1 FLT3LG UNC93B1 CMTM1 JAK1 FIGNL2 PYY CCL27 NRP1 AGRP PLAAT4
